Source: Rummagene, which extracts columns of genes from supplementary tables. Genes are given as human symbols even where the study used another organism, and not in the table's order.

Genes (14): AGAP9, DNAJB6, EPHA6, FCGBP, FLG, GP1BA, MUC12, NALF1, NPIPB11, POTEG, RANGAP1, RASA4B, TAL1, TRIOBP
Column: IJE2020-5401738.nxml--Gene
Caption: by dbSNP, ClinVar, Exome Sequencing Project, 1000 Genomes Project, and Exome Aggregation Consortium database. **Table 4**  Inheritance pattern analysisSPATA31A3OR9I1ABCB11AGAP9TYW1BNBPF9ZNF180

Paper: PMC7383300
